Gene lists read by software from the paper's tables and supplementary files (Rummagene). Names were converted to human gene symbols, whatever the organism studied; row order is not kept.

Genes (32): ABCB4 ACOX1 BHLHE40 CD3E CD40 CD40LG CDKN2A CITED2 CSF2 E2F1 E2F3 EP400 GFI1 IFNG IL1A IL1B IL1RN IL27 KLF6 RELA RNASEH2B SMARCB1 SP110 SSTR2 TARDBP TICAM1 TLR7 TNF TNFRSF9 TREX1 ZBTB10 ZBTB20
Column: 41598_2024_Article_54675.nxml-Table_1-Upstream_regulator

Paper: PMC10879484
